Paper: PMC12410566 (part 3 of 4)
Gene lists read by software from the paper's tables and supplementary files (Rummagene). Names were converted to human gene symbols, whatever the organism studied; row order is not kept.

Column: mmc2.xlsx-Controls_basal_vs_ZnT10_treated-GeneID; mmc2.xlsx-Controls_basal_vs_ZnT10_treated-GeneID_1
Genes (575): CLDN7, DRC10, FAM163B, NID2, GOLT1A, CRHBP, ADAMTS18, IGFBP3, NEUROD1, BMPR1B, DYNLRB2, CFAP57, INPP5D, RSPH1, LRRC71, SACK1D, AFAP1L2, HACD4, VWC2L, RNF39, QNG1, VARS2, FHDC1, DNAI2, GBP2, C5AR1, HTR2C, ACCS, ACKR3, FN1, ECM2, FAM107A, CFAP70, TRIM14, TAC3, AGBL4, ZIC4, NPY1R, FKBP1C, INSRR, CDO1, DNAH12, SSPN, LHX8, OTX2, CDNF, MET, BDKRB2, FLT1, BRINP3, TMPRSS3, CFAP210, IFIT2, SIGIRR, AQP4, SCIN, TACR3, ME3, GRP, SLC2A3, TOGARAM2, SLC36A1, KCNS3, MXRA5, DNASE1L2, SLC35F2, MYO5B, MUC5AC, KDR, LRRC17, PRSS56, DRC7, CDKL5, IFI16, DNAAF3, INMT, CHRNA5, SMIM31, TRIM58, CXCL12, TRABD2B, COL4A4, MYOM2, KCNJ2, SULT1C4, GRIK1, CTSV, ANKFN1, IL1R1, SOCS2, ZNF474, PKP2, SNTG1, HLA-DRB1, MNS1, SCUBE2, LRRC10B, PTPRB, B3GLCT, CRH, RBP4, SERPINA1, CDKN1A, TTR, BRINP2, SPAG8, HAPLN1, HDC, RCN1, PCDHA6, VSTM2A, GMNC, AFAP1L1, SHOX2, SULF2, MTUS2, NSMCE1, TBX1, FIGNL2, LRRC43, ODAD1, MMEL1, ENPEP, TICRR, MMRN2, NKX6-1, SOX15, ZIC3, GRTP1, GABRB2, SPEF1, GPC4, FES, EPCIP, SORCS1, STS, PTPRC, CABCOCO1, SLC2A1, PAQR8, NID1, APOC1, G0S2, MAP3K20, FOXJ1, ANKS1A, TEKT1, PDLIM2, TMEM231, CFAP52, ECRG4, DPYD, A4GALT, ASCL1, IL13RA2, CILP2, MYLK, UNC5C, NHSL1, RASIP1, GPR37L1, SPMIP6, TMEM51, CFAP276, LRRIQ1, PRR5L, C1QL3, NOS2, DAW1, RAG1, BAIAP2L1, NPR3, SNCA, C4orf50, FILIP1L, CATIP, SPON1, APOE, ENO4, KCNMB1, MEIS1, NTS, VWA3A, CCDC125, GRHL1, KREMEN1, TPM1, CMKLR1, ITGB3, STARD13, STYK1, RHCE, MAB21L2, DEUP1, BAMBI, GCNT2, CEL, PLTP, CALCA, MAPK4, RFTN2, CFAP144, CFAP43, ADAM8, CLDN6, HCRT, STUM, DNAJC15, CIMIP2B, ACTG2, CD74, SEMA5A, LHX9, DOCK11, TSPAN19, AK7, TMEM158, DNAI1, CD44, CHRM2, SP6, HSPA2, PCDHB13, EFNA1, CNKSR1, PRR19, CHRDL1, GPER1, THBS1, LIN28B, HOPX, ARID3A, ABCA13, CNTN4, MX1, JCAD, CLDN5, TMC6, LAMB3, TRPV2, TRPM8, DEF6, CADPS2, CALHM1, ABO, CHRFAM7A, ANKRD53, ISG15, CDH11, IGSF11, TLN2, DLEC1, RGS5, MYOZ3, TJP3, GYPC, ANGPTL2, CNTNAP3B, BST1, SPAG6, NHLH2, CTSC, H3-5, ADGRG6, STPG2, ZNF132, PLBD1, SACK1F, ROPN1L, WDR72, CNTN6, IGFBP6, GRIN3A, CD302, TRPC5, FAM216B, VWA3B, ULBP2, SLC18A2, NRARP, CEMIP, H2AC6, CHST6, LYPD3, NOTCH2, RHOH, FIBIN, ANTXR1, CA12, GLIPR2, ZNF600, CFAP100, IFI27, C17orf107, KLHL14, SLC5A7, PKMYT1, CYP11A1, PTGES, ARID5A, SH2D3A, RNASE1, LAMA2, AGBL2, FBLIM1, C7orf57, SPP1, EGFR, TRIM71, HS3ST1, PPP1R42, RYR2, EFCAB10, APOA1, GEM, GLDN, ELMO3, MME, ZBBX, GLIS3, MAP7D2, PAMR1, CGA, RHOV, KIF19, GALNT14, GULP1, CLXN, TEX15, CNMD, INHA, EFCAB12, C3, LOC122539214, RASGRP3, LRRC74B, WLS, H1-4, DACT2, PNMT, ANGPT4, LY6E, CTHRC1, CKMT2, CIMAP3, SVEP1, CREB5, MGST1, PCDHGB2, KRT8, IFIT1, KCNIP2, SIM2, EPAS1, KISS1, CFAP157, KRT18, MAK, PRLR, NR3C2, SP140L, FOLR1, SLC5A12, TCIRG1, ZNF804A, CLEC18B, GUCY1A1, MYO1G, PLAUR, FADS6, JUN, ZDHHC23, FHL2, PTPN6, IQCN, SLC13A3, CAPSL, WDR38, SIK1, ETS1, CBLN2, SH3KBP1, FOXG1, H2BC12, SCN5A, CLIC6, ARMC3, CRISPLD2, PRSS8, RSPO3, LRP1B, PLD5, ABCC9, ONECUT1, ATP8B1, TMEM179, ITGA8, SALL4, FLT4, SLC15A1, ENG, PIH1D2, DYNLT5, VILL, PMFBP1, DNMT3B, GCNT3, KRT19, RASGRF2, CPS1, HYDIN, HTRA3, CMYA5, LDHA, CFAP53, COL17A1, ODAD4, ADGRG5, S100A11, TRPM2, MOCOS, DDR2, CFAP107, DSP, HMGA2, CFAP90, TBC1D3L, HYAL3, HYAL1, RAB17, PTGS1, SLCO2A1, RASL10A, IFIH1, PLSCR1, DRC11, IL31RA, PLCG2, FRMPD1, GDF10, ZNF485, GPR101, ZNF229, C3orf52, PRR15, TNFAIP8, KLHDC7A, ABCB1, HTATIP2, BTC, F11R, MYLK2, SLC37A2, DRC1, ITGA5, ADGRG2, NFE2L3, SNTB1, PAX6, CERKL, EGR1, RGS22, ZNF488, SPINT1, CIMIP5, PDYN, LIN28A, CFAP45, GAS2, RSAD2, SYT2, PCDHB11, CCDC170, PDGFD, TACR1, PRPH2, CHRD, AURKC, PTGFR, SYNPO, H3-3B, HSPB6, ANGPT2, PCDHGA6, TTC29, SPTLC3, RFX2, CFAP74, CACNA2D4, TGFBI, FAM78B, PI15, SUSD2, OTOL1, ATP6V1C2, RORB, TRABD2A, SFRP2, GFRA1, IFIT3, HPGD, RELN, ARHGAP8, DNAI7, CRYBG2, ABCD2, HLA-DPB1, ZDHHC11B, MMP10, FAM81B, LOC102724159, SLC2A14, DNAI3, THBS4, PCDHGA1, MORN5, SGK1, SHROOM3, SULT1C2, SLC39A4, HPD, PTER, DYSF, CDHR3, IRX2, DSC2, CYP26B1, RAB37, IGF2, CD4, ZNF468, KLF2, CAPS, CPXM1, HOXD8, GPR157, IRX1, RHOU, TCEAL5, B3GNT7, LGALS3, ZFAT, HSPB7, TRMT2B, ITGB6, HRK, NBPF26, ITPR3, ATF3, CFAP77, PMP22, LOC102724428, EGFL7, LMX1B, SCN7A, FXYD5, COL15A1, VEGFC, PDE8B, AARD, TGM2, ZBTB20, TMEM38B, RSPH4A, TRPM3, TAFA4, PAPPA2, ZMYND10, RBPMS, SLC7A11, HLA-DQB1, SFRP4, IFI6, MAGIX, CSMD1

Column: mmc2.xlsx-Controls_basal_vs_ZnT10_treated-NA_5
Genes (573): H3-5, ZNF474, PAX6, CD44, CRH, CRYBG2, HOXD8, SEMA5A, SLC37A2, GLDN, SLC13A3, STS, RGS22, GRIK1, SLC36A1, LRRC71, TCEAL6, CMKLR1, HPD, SYNPO, ANKS1A, SMIM31, PCDHGB2, CNTN4, CGA, TMEM38B, CACNA2D4, DDR2, G0S2, CD4, CFAP107, MYLK2, ZMYND10, KRT18, FXYD5, CNMD, PDGFD, SP6, RCN1, CDKN1A, ABCA13, TGFBI, PLD5, LRP1B, RGS5, SLC39A4, PLAUR, EFNA1, GRTP1, HYAL1, DNAI7, GCNT2, RSPH4A, SP140L, DNAH12, DOCK11, ACCS, COL17A1, SACK1F, FAM78B, CRISPLD2, PTGS1, KLHL14, PLCG2, PCDHGA1, CHRFAM7A, NEUROD1, NID2, GULP1, IGFBP6, ZBTB20, LAMA2, CCDC125, TEKT1, APOE, CDO1, F11R, SOX15, IFI6, LRRIQ1, MMEL1, SNTG1, FLT1, CFAP53, GRHL1, C1QL3, VARS2, SLC2A14, MYO1G, SIK1, NPR3, ZFAT, LAMB3, IGSF11, IFI16, GFRA1, CKMT2, PDLIM2, KREMEN1, FHDC1, HTR2C, PCDHB13, CNTN6, INMT, LRRC10B, CBLN2, MX1, CSMD1, PRSS56, PKMYT1, KRT19, PCDHA6, ANKFN1, SERPINA1, HOPX, CXCL12, BDKRB2, IRX1, HTRA3, PAQR8, RHCE, B3GNT7, TRPM8, LDHA, TICRR, CDH11, MME, FHL2, CFAP43, ECRG4, THBS1, SLCO2A1, ANGPT4, FIBIN, SPAG6, SFRP4, CAPS, TMC6, CEL, C7orf57, RNASE1, TMPRSS3, ANGPT2, KCNMB1, SIGIRR, COL4A4, VWA3A, PNMT, CMYA5, LMX1B, TBX1, C17orf107, SPTLC3, VWA3B, UNC5C, MYOZ3, CRHBP, MXRA5, PCDHB11, VEGFC, FAM216B, GBP2, NBPF26, CPS1, MMRN2, NPY1R, RBP4, ZIC3, CFAP57, SORCS1, GABRB2, TRIM58, RAG1, NTS, TPM1, KRT8, GDF10, HLA-DQB1, CFAP45, VSTM2A, SULT1C4, CYP11A1, LY6E, CERKL, DPYD, ADAMTS18, TMEM179, ADGRG6, DNAI2, ARID5A, PMP22, PRPH2, CATIP, H2AC6, RASL10A, OTOL1, CD74, CIMAP3, GAS2, FADS6, TRABD2B, CALHM1, ACKR3, IGFBP3, CADPS2, HTATIP2, FAM163B, EPCIP, ITGB3, NKX6-1, KCNJ2, NRARP, PPP1R42, SHOX2, MYOM2, PTER, GRP, GUCY1A1, CLDN5, PMFBP1, CLDN6, FKBP1C, ITGB6, MUC5AC, DSC2, SLC2A1, INHA, EGFR, DLEC1, MMP10, DYSF, RNF39, KISS1, ARHGAP8, TRIM71, ZNF804A, TTR, TNFAIP8, KLF2, RAB17, BRINP2, DNAJC15, CEMIP, LIN28A, RBPMS, TRPV2, CFAP144, MAP7D2, PLBD1, RFTN2, SACK1D, CNKSR1, SH3KBP1, MEIS1, SLC5A7, ABCB1, AURKC, MAPK4, DAW1, LIN28B, ADGRG2, ZNF132, PRLR, AFAP1L2, LRRC74B, TGM2, VWC2L, SCN5A, PTPRB, HSPA2, AQP4, STUM, IFIT3, INSRR, NID1, CLIC6, GPR37L1, FAM81B, RASGRP3, GPR157, ONECUT1, HLA-DPB1, CD302, FOXJ1, PRSS8, CNTNAP3B, S100A11, CFAP276, IL1R1, TACR1, DNAI1, CLDN7, APOC1, SPON1, TTC29, ITGA5, HCRT, SLC35F2, BAMBI, MAGIX, LRRC43, QNG1, AK7, ROPN1L, ABCD2, HACD4, PTGFR, FOLR1, ODAD4, SLC2A3, TMEM158, SLC15A1, CDHR3, GMNC, LRRC17, ATF3, HS3ST1, LYPD3, NOTCH2, DYNLT5, GCNT3, GYPC, SNCA, SVEP1, DNMT3B, ZDHHC23, DRC11, CAPSL, SPINT1, FLT4, PLTP, CILP2, EGFL7, GPC4, ENG, RHOU, TAFA4, ARID3A, ANKRD53, IFIH1, HSPB6, PAPPA2, CYP26B1, CPXM1, BST1, BTC, HYAL3, ODAD1, DEF6, RHOV, GLIS3, AFAP1L1, TSPAN19, CTSC, KCNIP2, LGALS3, RFX2, CLXN, STPG2, ITGA8, PI15, TCEAL5, ZIC4, APOA1, PKP2, MORN5, MYLK, TRPM2, C4orf50, SOCS2, FOXG1, HRK, WLS, TRPC5, ITPR3, TACR3, GALNT14, RSAD2, GLIPR2, PDE8B, AGBL4, IFI27, TRMT2B, H2BC12, SULF2, CREB5, TRIM14, RYR2, SLC18A2, ZNF485, CTHRC1, RASIP1, ADAM8, ABCC9, ZDHHC11B, SLC5A12, A4GALT, C5AR1, GPER1, NOS2, MOCOS, HPGD, DNASE1L2, NHSL1, FES, KCNS3, ULBP2, CHRM2, GPR101, CA12, TRPM3, SULT1C2, ADGRG5, LHX9, PAMR1, CIMIP5, CHRDL1, HDC, EFCAB10, ACTG2, FBLIM1, SIM2, BMPR1B, CFAP52, CHRD, PTGES, HLA-DRB1, TOGARAM2, JCAD, RELN, ZNF488, SCIN, COL15A1, MTUS2, CFAP100, ZNF229, RAB37, SH2D3A, CCDC170, ELMO3, DRC10, H3-3B, ANGPTL2, PIH1D2, NHLH2, MYO5B, DRC7, CFAP74, PTPRC, ANTXR1, TJP3, ABO, DEUP1, EPAS1, H1-4, ENPEP, WDR72, HSPB7, BAIAP2L1, SYT2, ZNF468, RHOH, ISG15, ECM2, DACT2, DNAI3, SPAG8, SUSD2, CABCOCO1, CHRNA5, KDR, SPP1, ASCL1, NR3C2, ENO4, TLN2, MNS1, HAPLN1, SLC7A11, CDKL5, HMGA2, EGR1, RASGRF2, CLEC18B, SFRP2, CTSV, TMEM51, IRX2, SNTB1, ATP6V1C2, CHST6, EFCAB12, FN1, NSMCE1, FIGNL2, CALCA, CFAP90, DNAAF3, TCIRG1, ETS1, SPMIP6, GOLT1A, ARMC3, TMEM231, LHX8, KIF19, SPEF1, SCN7A, PRR5L, PDYN, IFIT2, RORB, WDR38, IGF2, SHROOM3, FILIP1L, STARD13, CIMIP2B, ZBBX, SCUBE2, CFAP210, IQCN, PLSCR1, PRR15, NFE2L3, BRINP3, SSPN, MAB21L2, PTPN6, MET, RSPH1, KLHDC7A, TEX15, C3orf52, MGST1, AGBL2, OTX2, ZNF600, ME3, DSP, PRR19, CFAP77, VILL, CFAP157, DRC1, CDNF, MAK, THBS4, B3GLCT, FRMPD1, IFIT1, IL31RA, PCDHGA6, MAP3K20, HYDIN, IL13RA2, DYNLRB2, CFAP70, TAC3, ATP8B1, GEM, STYK1, TRABD2A, AARD, C3, INPP5D, RSPO3, GRIN3A, TBC1D3L, SALL4, JUN, SGK1, FAM107A

Column: mmc2.xlsx-ZIP14_basal_vs_ZIP14_treated-GeneID; mmc2.xlsx-ZIP14_basal_vs_ZIP14_treated-GeneID_1
Genes (382): COL9A3, TRIB3, ABCC9, EFCAB10, SLC5A7, SFRP5, CCDC33, DDIT4L, AURKA, RDH10, C1S, CLXN, VWA5B1, MAPK15, TESK2, FOLR1, INSRR, TP73, PAX7, ADAMTS6, CHST9, FGF14, TMC5, COBL, TNFRSF12A, C1orf54, NME9, C16orf96, SDC2, DHX58, CACNA2D4, IRAK1, SERPIND1, CFAP46, ACKR1, TYR, ELOVL7, PCSK9, NLRC5, MTHFD2, TSKU, CHRNA3, SEC14L6, DLK1, PLPP4, FAM13A, SYNPO2L, TLCD1, TRIM22, ADA, PCK2, ADAM12, DNAH5, RASSF5, DYNLT5, NWD1, MYRF, CFAP43, RASSF3, DOCK4, IL34, THBD, GEM, PPIC, NECTIN3, EHD2, CXCL14, SLC13A4, CRABP2, SH3TC1, ADAMTSL1, PPP1R3C, CRACDL, CROCC2, PCDHGA6, DTHD1, PI15, CFAP107, MAK, NKX6-1, DNAI1, WDR62, KIAA0040, SAXO2, GNB3, PTHLH, RTL1, S100A16, NIBAN1, DNAAF1, NCMAP, IFI6, SIM1, CES1, APOLD1, LGALS1, IGFBP6, ZNF280D, CFAP74, MATN3, ANKRD1, DDIT4, ZNF229, HERC5, PSAT1, KLHL31, CADM3, CSF1, SERPINF2, DCHS2, CNTNAP3, F5, MX1, FZD8, EGR3, TIMP3, KDELR3, KANK4, MARVELD1, HELZ2, AANAT, VWA2, TSPAN10, GSTP1, STOM, DNAH7, FAM135B, F2RL2, RPL39L, MICA, SLC1A5, IQANK1, ONECUT1, RAB38, RAB27A, NPAS4, CD36, LARGE2, CTH, EPHA2, DRD4, RIGI, MYO18B, SLC45A2, PENK, CDCA5, MUC5B, FAM107A, SLCO1C1, ARMC3, IRF7, MLPH, SLC37A2, ST8SIA5, ISG15, TRIM38, DCT, FBXL22, THSD7B, RGS9, GLI2, ACP5, CA14, FERD3L, TXLNB, CLDN23, SLC25A43, KCNE4, GDF10, P4HB, UBXN10, S100A6, ATF3, ACKR3, MDK, IAH1, APOE, LHFPL6, WFDC1, NOG, HLA-C, TEAD4, CSPG4, TPX2, MET, FRZB, TYRP1, FKBP10, PMEL, SLC9A2, TPPP3, ADARB2, STRA6, CYB5R2, CDHR3, HMOX1, HLA-B, CSF1R, CFAP157, CTNNAL1, COPZ2, RCN3, ALDH1A1, RPE65, BCO2, MEIS2, CNTN5, TACR2, CAPN6, NTRK1, VEGFC, ODAD1, CTHRC1, IFIT3, TSPAN1, CRH, SLC2A1, GPNMB, CDC20, TOGARAM2, SLC24A4, BAMBI, DIO2, A4GALT, MAMDC2, TCF19, OPRM1, BMP4, PLEKHG4, OSTM1, HTR2C, IFIT1, CRX, CIMAP3, TTK, SALL1, ABCA4, FOXA1, PCSK1, NQO1, ARHGAP28, DDX60, CNN1, WFIKKN2, MAGI2, SPAG17, IP6K3, IER5L, SRPX, LOXL1, MEST, HLA-F, C4orf50, CA12, CRHBP, IL5RA, SNCAIP, ADAMTS16, CTSH, DLEC1, B2M, MFAP2, APOBEC3G, COL27A1, GALNT10, TRPM3, PTX3, KCNJ8, CACNG6, CSRP1, NTN1, ESPNL, SPDEF, NFKB2, HMGA2, PDGFRL, CFAP52, PAX6, NRG4, MX2, C7orf57, LY6E, CFAP47, WDR38, BUB1, ULBP1, PARVG, HYDIN, GPX7, FAM216B, NTS, SLC16A10, FAM163A, CDCA8, ARHGAP10, TRABD2B, CCNA2, STRIP2, KAZALD1, SERPINH1, LRAT, FAM81B, IFITM1, KIAA2012, MGST1, MYO16, CCDC187, HPX, SFRP2, PLEKHG4B, LIX1, CTSV, RGS6, ERICH5, RSPH4A, TTC6, CLDN1, TF, MPV17L, PINLYP, COL7A1, CLSPN, KIF11, DSN1, ADGRA2, AMIGO2, HS3ST4, SNAI2, IFI27, GRIN2A, ADORA2B, CLIC2, CALCB, CDC6, KIFC1, STAT1, RELB, LRRC1, CHAC1, RNF212, TEKT1, ZNF474, VWA3A, PRR29, DMGDH, KCNJ2, IFIH1, TRMT9B, TNFAIP8, CFAP100, SLC16A6, BST2, CAPG, CERKL, UST, HSPB8, C1QL3, ADPRHL1, MFAP4, DNAH11, SLC34A3, SPTSSB, BIRC7, RIPK4, CHRND, PZP, IFIT2, DNAH12, MITF, ADAMTS9, GPR156, RNF224, MYO1G, DDR2, ATP11A, DGKG, TP53, BHLHE40, NUPR1, LDHA, MS4A8, SSC4D

Column: mmc2.xlsx-ZIP14_basal_vs_ZIP14_treated-NA_5
Genes (381): SLCO1C1, LGALS1, DOCK4, SLC13A4, MLPH, IFIH1, DNAI1, S100A6, LIX1, SLC2A1, SSC4D, CSPG4, ADORA2B, NTS, SPAG17, SERPINF2, TNFAIP8, CA14, CDCA8, FAM13A, APOLD1, IFITM1, ADAMTS9, MARVELD1, KIAA2012, ODAD1, MX1, TNFRSF12A, STRA6, CHRNA3, IQANK1, ADPRHL1, ADAMTS16, ADA, ADGRA2, CROCC2, THSD7B, MYRF, CDC6, WFDC1, LOXL1, CALCB, DHX58, C1orf54, TACR2, DDR2, OPRM1, MAK, ESPNL, TRPM3, CDHR3, NCMAP, DRD4, STAT1, PTX3, ATF3, STRIP2, IFIT3, BHLHE40, CCDC33, MET, C7orf57, FRZB, ANKRD1, DYNLT5, NME9, RAB38, CADM3, DNAH7, SLC45A2, TSPAN1, CES1, CRHBP, F5, PPIC, CXCL14, AMIGO2, MGST1, HYDIN, TYR, TCF19, MX2, FBXL22, DCHS2, ACKR3, LRRC1, DLK1, PRR29, CFAP100, RASSF5, TRIB3, CLXN, DNAAF1, DDX60, RAB27A, TMC5, WDR38, TRIM38, NWD1, PI15, SYNPO2L, ALDH1A1, FAM216B, ERICH5, ZNF229, KANK4, MFAP2, PINLYP, ACP5, HLA-F, EHD2, RNF224, NUPR1, PTHLH, MTHFD2, RGS6, MATN3, FKBP10, KIAA0040, SLC25A43, NKX6-1, TP53, ATP11A, SLC16A10, VWA2, SLC5A7, SDC2, GPX7, ARHGAP10, NIBAN1, RSPH4A, BCO2, CSRP1, GNB3, CFAP47, ADAMTS6, EGR3, TRIM22, A4GALT, COL27A1, BAMBI, LDHA, CAPN6, TRMT9B, SIM1, CTSV, MYO1G, UST, KAZALD1, SLC1A5, NQO1, CLIC2, RGS9, COL7A1, MUC5B, PARVG, CLSPN, MAGI2, CFAP52, TPPP3, FGF14, DGKG, NECTIN3, PSAT1, NTRK1, PLPP4, TEKT1, GRIN2A, COL9A3, DNAH12, IFI6, GLI2, RIPK4, BST2, PMEL, ONECUT1, GSTP1, HLA-C, HLA-B, MPV17L, NTN1, GALNT10, IRF7, GEM, IL34, SFRP2, C1S, IRAK1, CLDN23, CHAC1, TOGARAM2, HSPB8, FAM135B, TRABD2B, TXLNB, SNAI2, HMGA2, IP6K3, SERPINH1, MS4A8, PZP, ARMC3, PDGFRL, CRACDL, COBL, CERKL, MICA, ST8SIA5, KCNJ8, HERC5, FAM81B, VWA3A, CCDC187, CFAP157, SERPIND1, UBXN10, PENK, MITF, LHFPL6, SPDEF, ADARB2, CACNG6, CSF1, IGFBP6, SFRP5, CA12, C4orf50, ARHGAP28, MYO18B, TIMP3, CDCA5, CCNA2, IL5RA, APOE, SH3TC1, DNAH5, DMGDH, IFIT1, EFCAB10, FOXA1, TSKU, CTH, WFIKKN2, EPHA2, SAXO2, ABCA4, AURKA, CNTNAP3, ADAMTSL1, CHRND, TLCD1, WDR62, CRX, SLC9A2, NFKB2, IFI27, CNN1, ADAM12, CFAP43, IAH1, MAMDC2, DSN1, TPX2, PAX6, TEAD4, DDIT4, CD36, KCNJ2, THBD, VEGFC, SLC16A6, HMOX1, RNF212, PPP1R3C, ACKR1, ISG15, CYB5R2, MEIS2, CHST9, HELZ2, KLHL31, RPE65, AANAT, DTHD1, PCSK1, P4HB, TF, SALL1, DNAH11, SRPX, FERD3L, TTK, FOLR1, CNTN5, PCDHGA6, COPZ2, TP73, CTSH, CFAP107, MAPK15, IFIT2, BIRC7, TSPAN10, RIGI, C1QL3, HTR2C, CFAP46, BMP4, PCSK9, F2RL2, ZNF474, MEST, DCT, HPX, FAM163A, ELOVL7, DLEC1, NRG4, KIFC1, KCNE4, DIO2, CRH, SLC24A4, GPR156, CTHRC1, APOBEC3G, CDC20, STOM, NPAS4, ABCC9, SEC14L6, KDELR3, RPL39L, HS3ST4, LRAT, RELB, S100A16, CRABP2, LY6E, RCN3, ZNF280D, PCK2, GDF10, CFAP74, GPNMB, RDH10, IER5L, RASSF3, KIF11, OSTM1, CIMAP3, TESK2, PLEKHG4B, SPTSSB, INSRR, BUB1, CACNA2D4, RTL1, CAPG, LARGE2, B2M, TTC6, MDK, NOG, VWA5B1, SLC37A2, PAX7, C16orf96, DDIT4L, SLC34A3, ULBP1, CLDN1, TYRP1, MYO16, SNCAIP, FAM107A, MFAP4, CTNNAL1, FZD8, CSF1R, NLRC5

Column: mmc2.xlsx-ZIP8_basal_vs_ZIP8_treated-GeneID; mmc2.xlsx-ZIP8_basal_vs_ZIP8_treated-GeneID_1
Genes (329): NLRC5, E2F7, NWD2, HEATR5A, EYA4, AQP4, MYLK2, ENKUR, PI15, BMPR1B, H2BC21, CDKN1C, ECM2, CD74, SEMA3E, SV2B, RFTN2, CD58, FOS, IGFN1, BDKRB2, L3MBTL4, PER1, ABCB1, GDF5, OSBPL3, CD274, EGR4, SLC2A1, IQGAP2, C16orf89, ACTN2, PIR, LHX2, FILIP1L, PPP1R14A, CNTN6, NRGN, SPP1, FHAD1, GPR160, PI16, ACAT2, GDPD2, TRPM8, ZNF469, BMP5, INSIG1, STXBP6, ODAPH, ENPP1, DMGDH, CARTPT, FAM124A, LIN28A, CRLF2, PEX5L, CAV2, F2RL2, MVD, ESPN, MAP7D3, FILIP1, FSTL4, TMEM179, AMN, CDCA8, MTTP, PMEL, CCN3, RGS22, ZCCHC12, ANKRD1, NGF, SLC17A8, MAGED4B, SCN7A, ANKRD34A, ANXA1, EPHA1, GAD1, RSPH4A, SRPX2, TSPAN11, ABCC9, FIBIN, MAP3K20, FNDC1, MBNL3, LAMP3, ARID5A, ZNF439, NR5A2, PDPN, CPNE6, SYTL4, PTCHD1, SLC5A7, HMGCR, CGN, HK2, MYCBPAP, ANGPTL2, ST6GALNAC2, FSTL5, SPAG17, MYOM1, SERPINA1, S100A6, GPNMB, PARP9, RHOH, H2BC8, ALDH1A2, CREB5, CDC20, ALOXE3, H2BC5, B3GLCT, HRH3, SCD, NRXN3, CYTL1, ATP6V0D2, IL17RC, CRLF1, LOC122539214, SBSPON, H2AC6, F13A1, C19orf38, SLFN5, PENK, PAMR1, CCDC9B, PEBP4, MSANTD1, ZNF365, ANKUB1, APOE, TPH1, FSCN2, FGF5, HPD, MACROD2, CAPN6, SLC17A7, ELOVL7, SLC6A12, GOLIM4, C1QL2, CHST6, AARD, IL34, LBHD1, DAPK2, PHEX, LONRF3, TRDN, RSPO3, H2BC26, SYNC, TJP3, VWC2L, H1-4, RASGRF2, CALHM5, MAOB, EYA1, CDH12, IQCN, C8orf48, NECAB1, IL31RA, CHRNA6, PTH2, PRSS33, MYH15, DNAJA4, ALX4, HS3ST2, INKA2, TNFRSF12A, WDR49, PDK4, DCT, TF, FGF1, SELENOP, CABCOCO1, DLEC1, THBS2, ADPRH, FCGBP, CTNNA3, H2AC25, ELF3, MORN5, CALHM1, ANO1, KITLG, C1QTNF12, TYRP1, ZNF474, GLRA2, SSPN, ABCA8, KCNG1, CLDN11, GASK1B, DRC7, TIE1, CNTN5, HTR3A, EPB41L3, NME5, IFIT2, ZFHX2, FAM181B, PROKR1, CFAP43, H2BC18, GHRH, TMEM233, AMPD3, HLA-DOA, SYNPO2L, ARSD, PLB1, FA2H, PIRT, LCA5L, HRK, CRYAB, MCTP1, ZMAT4, CTSC, CFAP77, MIPOL1, H1-2, NIBAN1, ARHGDIB, DHRS3, TEX15, CD44, TNC, DISC1, ABCA13, ABCD2, NEK11, IL18R1, LRATD1, CFAP54, CCNP, GFY, FERD3L, RSPO2, VTN, MITF, CFAP61, MAB21L2, NPFFR2, CNMD, ANKRD29, DMRTA2, MX1, CHRNA7, BPIFC, KIF24, EVA1C, KCNK13, CNN1, FDFT1, DCN, TNNI1, MS4A8, MYO1F, TRPM2, RNF144B, CCDC122, LIPG, DHCR24, COL24A1, RHCG, RUBCNL, SP6, FOSB, SLC37A2, SERPINE1, ALDOC, TMC5, C5orf47, APOA1, ADPRHL1, SLFN13, CUBN, KRCC1, TBR1, RGS6, G0S2, GAS2L3, NHLH2, TMEM97, VSIR, GPC4, BEST1, KCNJ16, ANO4, CCDC170, DCBLD2, ADAP2, DLEU7, ZNF165, TRABD2A, ZNF556, PRSS8, OPN3, LRRIQ1, CDHR5, DNAI2, S1PR3, LRRC17, PCDH15, MMP10, GRIN2A, CMKLR2, RTP5, SPAG6, OXTR

Column: mmc2.xlsx-ZIP8_basal_vs_ZIP8_treated-NA_5
Genes (328): CDKN1C, LHX2, MCTP1, GFY, FILIP1L, DAPK2, PEBP4, INKA2, DRC7, ZNF439, OPN3, RASGRF2, CFAP54, RGS22, SCN7A, RUBCNL, CFAP43, TBR1, PEX5L, DCBLD2, CFAP77, NME5, IQGAP2, ZNF365, PTH2, ALX4, TRPM8, GLRA2, EYA4, TSPAN11, TMC5, CCDC9B, CLDN11, ABCC9, IL34, TPH1, ENPP1, ZMAT4, ANKRD29, LRATD1, DCN, CHST6, MYLK2, PI16, SCD, DMGDH, RSPO3, COL24A1, SLC6A12, RHCG, DMRTA2, OXTR, WDR49, TYRP1, KITLG, INSIG1, ST6GALNAC2, AARD, SEMA3E, H2BC21, GAS2L3, HEATR5A, B3GLCT, RFTN2, FSTL5, FNDC1, GASK1B, ADPRHL1, ELF3, MITF, SP6, ADPRH, IL17RC, SPP1, PARP9, TMEM233, KCNK13, TRABD2A, TEX15, C1QL2, H2AC6, HRK, CGN, SERPINE1, SPAG17, RSPO2, H2BC8, ELOVL7, C8orf48, CCDC122, ALDOC, ABCA13, CCDC170, CHRNA7, EYA1, APOE, SELENOP, ZNF474, EGR4, ANKRD34A, NR5A2, HMGCR, FGF1, TRPM2, CTNNA3, FIBIN, FHAD1, PROKR1, TMEM179, IFIT2, NHLH2, MX1, RGS6, CABCOCO1, H1-4, FOSB, SPAG6, KRCC1, HS3ST2, NIBAN1, EPB41L3, PAMR1, ZCCHC12, ANGPTL2, CALHM5, CFAP61, GDF5, PRSS8, ANXA1, LCA5L, PTCHD1, CD274, FDFT1, NECAB1, EVA1C, ARID5A, DHRS3, CPNE6, LONRF3, ANKUB1, PER1, FSTL4, NEK11, C16orf89, L3MBTL4, RSPH4A, ECM2, PENK, AQP4, ACTN2, RHOH, F13A1, MAOB, IL18R1, DISC1, MSANTD1, CYTL1, TJP3, IQCN, ESPN, MAP7D3, CNTN6, CHRNA6, F2RL2, MVD, MORN5, ATP6V0D2, FILIP1, CNTN5, ANKRD1, MS4A8, AMN, VWC2L, HK2, TF, GAD1, FGF5, ENKUR, CNMD, ABCB1, ANO4, ZNF469, VTN, SLC17A8, MAGED4B, RNF144B, SYNPO2L, SLC2A1, SLFN5, TNFRSF12A, KIF24, SBSPON, H2BC26, MIPOL1, GPNMB, EPHA1, HRH3, FERD3L, IGFN1, S100A6, LAMP3, PMEL, VSIR, CNN1, CARTPT, GDPD2, PPP1R14A, ALOXE3, LRRC17, FCGBP, CALHM1, PDK4, CUBN, NRXN3, TIE1, CRLF1, BMPR1B, HPD, CCNP, BPIFC, TMEM97, MYO1F, TRDN, SRPX2, MTTP, GHRH, C19orf38, E2F7, ADAP2, TNC, NWD2, MAP3K20, SLC17A7, CDH12, FA2H, SYTL4, TNNI1, ABCD2, PLB1, DNAJA4, MMP10, DLEU7, OSBPL3, ZNF556, STXBP6, CD74, CMKLR2, CAV2, HLA-DOA, THBS2, HTR3A, GPC4, C1QTNF12, LBHD1, FSCN2, S1PR3, GRIN2A, PIR, NRGN, MBNL3, MYCBPAP, SLC37A2, ZFHX2, BEST1, CDC20, GPR160, SERPINA1, SLC5A7, LIPG, CRLF2, BDKRB2, MACROD2, AMPD3, PIRT, DHCR24, ODAPH, CDCA8, C5orf47, FOS, PCDH15, ACAT2, ZNF165, LIN28A, H2AC25, SSPN, FAM181B, CAPN6, GOLIM4, ABCA8, MYOM1, KCNJ16, PI15, DLEC1, DNAI2, PHEX, ALDH1A2, IL31RA, BMP5, H2BC18, MYH15, NGF, APOA1, KCNG1, CREB5, CTSC, NLRC5, CDHR5, CD44, ANO1, H1-2, PRSS33, CRYAB, CD58, H2BC5, NPFFR2, LRRIQ1, DCT, ARSD, RTP5, SYNC, MAB21L2, FAM124A, G0S2, SV2B, SLFN13, PDPN, ARHGDIB, CCN3

Column: mmc2.xlsx-ZnT10_basal_vs_ZnT10_treated-GeneID; mmc2.xlsx-ZnT10_basal_vs_ZnT10_treated-GeneID_1
Genes (439): GDA, BTC, ALDH1A1, ZDHHC23, KCNE4, KIF18A, NPNT, KCNJ16, PMP22, LOXL2, PRR19, ARHGAP42, MAP3K20, LAMA2, BUB1, CDK1, FST, NEFL, ERBB3, PLA2R1, ROR1, KCNG1, EGFL6, GABRE, SCN5A, CRH, FAS, EYS, POU3F1, FRMPD4, STARD8, BMPER, COL19A1, COL5A2, NR5A2, GAL, PSMB8, HMGA2, FIBIN, PRSS35, SERPINE1, LPAR1, CLDN7, ANO9, DNASE2, HERC5, P2RX3, TNC, HAP1, SLC2A10, MMP14, BMP6, SCNN1A, COL1A1, ESM1, GEM, CHRDL1, COL5A1, CENPF, PAMR1, RGS5, SOCS3, ZFP36, POSTN, FOLR1, COL1A2, SERPINH1, PEBP4, FBN2, RBM20, SLC7A2, C6, TRIM22, CPNE7, CALHM5, MMP10, LOX, SKOR1, CDH1, ADM, VWC2L, CHRM3, MEI4, F2RL2, RCN3, IL18R1, RSPO2, ALPK1, TSPAN1, MRC2, ECHDC3, GCNT3, KIF2C, PPP1R1C, NIBAN1, VCAM1, DDIT3, PDGFRL, THSD7B, PDIA5, CLDN1, CFH, HDC, DACH2, IGFBP7, SPINT1, COL8A2, S100A6, BEND4, CHAT, PHGDH, LAMA4, OLFM3, KCNMB1, SLC10A4, C16orf89, ERAS, GAB3, ONECUT3, PLD5, SESN2, HSPA12A, GULP1, TTC6, HFE, CEBPB, NUF2, TMC4, UBE2C, JAM2, BMP5, KCNK9, LAMC2, PI16, SOD3, LAMB1, PTN, ARHGAP22, JUN, CYP1B1, CRYBG1, KIF23, MYO18B, TRIM38, LTBP1, E2F8, WNT11, RGS22, PENK, IGDCC3, FIBCD1, THBS2, GOLT1A, IRX1, SLC37A2, IRF1, EYA4, PPP1R16B, CRHR2, APOL4, MYOF, STOM, ACTG2, MFAP2, IL31RA, FAM107A, SLC5A7, NTNG1, SFRP2, GPR45, NEFM, FKBP10, ASPM, RBMS3, GAS2L3, CREB5, KIF14, MAGED4B, PDIA4, IGSF1, LEF1, CDKN1A, RGS4, RNF125, KIFC1, NKX6-2, DMRTA1, RAB13, CSPG4, TMBIM1, BTN3A3, PCK1, PDGFD, DNAJA4, PDGFRA, PRSS12, CLDN4, SSPN, NFATC4, COL14A1, OSMR, SYT2, IFI44L, ISL1, NEUROD4, UNC5C, CD9, CNN1, GXYLT2, CHRNA9, TLL2, ESRRG, CYP27A1, PPIC, FSTL1, ABCA13, TPH1, BMPR1B, FGFR2, DACH1, NMU, CD302, ACRBP, PMFBP1, SMYD1, ITM2A, ECM2, S100A16, ATF3, COL21A1, ASB4, TOP2A, NDE1, NHSL2, FAM181B, CNMD, ANKRD53, LHX8, LIF, NDST3, GHRH, MKI67, KIF19, DEUP1, MMRN2, TAC3, FABP7, RCN1, GFAP, FAM114A1, ADAMTS5, EFNA1, CD44, GCNT1, MAGEL2, DDR2, TMEM123, C17orf107, TRPS1, GDE1, FREM2, ZCCHC12, PIR, CCNB2, ANGPTL2, UTS2, ZIC3, INHBA, CRHBP, CRABP1, CALCB, MPPED2, C4orf50, MICA, PTX3, GLP1R, FAM20A, COL6A3, GPC4, LURAP1L, TPX2, DDIT4, SFRP4, PDGFRB, RTL1, FRMD7, P2RX5, C1S, ISLR, INPP5D, KIRREL3, COL4A1, CPLX1, GNG8, RAB37, PGM5, SUCLG2, GDF5, GPR101, FMOD, CDC20, SMIM10, ACTA2, ZPLD1, FGF13, IRX6, KLHDC7A, ARHGAP11A, MFAP4, OXTR, HLA-E, KLF4, TRIM58, MAMDC2, CTSV, GPX8, GRM2, TESK2, MTARC2, EMILIN1, CPQ, POGLUT3, COL15A1, HSPA5, TNFRSF9, RASL10A, SLC18A3, TGFB2, FANCD2, BACE2, CHRFAM7A, KDELR3, TTK, GLIPR1, DIO3, MTHFD2, SPARC, KIF15, TNFRSF12A, TRIL, C1RL, NEK2, MMP2, ANGPT2, LUM, ABCB1, BDKRB2, TSPAN12, E2F7, PI15, CHRNA7, CRTAC1, DLGAP2, FOXG1, EYA1, BPIFC, SLC39A8, F3, PAPPA, ITPKB, VWA3B, KLHL1, A4GALT, FAM110C, HEPH, IRF6, LZTS1, CACNA2D4, KLHL41, AARD, CCNA2, KCNJ8, TRABD2A, NTS, MB, CD34, NECAB2, C1R, PLS3, GLB1L3, SNCG, THBS4, SNCA, HRK, CHRNA5, KIF20A, SV2C, GPR149, FAR2, ISM2, ADAMTS1, KIF11, SEMA3D, P3H3, COL3A1, SRPX2, GPNMB, EXPH5, MME, ADORA1, ELN, CNTN5, PRSS8, VWC2, CTSZ, HAS2, MACC1, RSPO3, PRIMA1, FCGRT, GOLIM4, SPATA18, HCN1, HS3ST5, ASCL1, CACNA2D3, SLC18A2, CASQ2, MASP1, CITED1, CALCR, CYSLTR1, B2M, CALU, ARID5A, ADAMTSL4, FREM1, KAZALD1, IL4R, DPYD, GABRB2, SNTG1, LRP2, EFEMP1, KLHL13, PPP1R3C, CCNB1, PLD1, LRRC17

Column: mmc2.xlsx-ZnT10_basal_vs_ZnT10_treated-NA_5
Genes (438): COL1A2, BMPER, IGFBP7, CD302, PEBP4, DLGAP2, NR5A2, KIFC1, LTBP1, CALHM5, FRMD7, LOX, CDH1, SV2C, POU3F1, THSD7B, IRX1, TRIM22, GLP1R, SCNN1A, KIF11, SMIM10, TNFRSF9, KIF20A, PPIC, RCN3, IL4R, THBS4, GPR45, PRIMA1, NEFM, INPP5D, SFRP4, EFEMP1, HSPA12A, GXYLT2, A4GALT, PPP1R3C, FAM181B, FAM107A, C1RL, GEM, IRF6, UBE2C, EYA4, SSPN, GAS2L3, KIF19, UNC5C, CHRNA7, CLDN1, GLB1L3, E2F7, PAPPA, MB, MEI4, ISLR, FANCD2, VCAM1, MAGEL2, NDE1, KCNG1, CYSLTR1, ABCB1, FCGRT, TTK, ADORA1, TRIL, GPR101, ARHGAP42, S100A6, TAC3, IFI44L, FMOD, NECAB2, LAMA2, BMPR1B, FGFR2, ERAS, ANGPT2, MASP1, COL5A1, CACNA2D3, NMU, ANKRD53, DDIT3, SLC7A2, KIF18A, MME, RGS4, F3, IRX6, COL14A1, TRABD2A, APOL4, IL18R1, CASQ2, EYA1, CHRDL1, CYP27A1, HAS2, STOM, CYP1B1, PI16, FAS, FOLR1, ASPM, P3H3, LIF, POSTN, CPQ, PDIA4, TLL2, FAM110C, RAB13, BMP5, S100A16, ASCL1, KIF23, FAM20A, MACC1, INHBA, SLC39A8, TPH1, C1S, ZFP36, CHRNA9, TESK2, ARID5A, FREM2, NHSL2, GCNT1, GPNMB, ANO9, ZCCHC12, PTN, ZPLD1, SNCA, TRIM58, PAMR1, MMP10, SMYD1, SFRP2, GLIPR1, ATF3, SKOR1, NPNT, CLDN4, PDIA5, GPC4, CD34, FKBP10, COL15A1, B2M, HLA-E, SUCLG2, ADAMTS5, C16orf89, KAZALD1, ECHDC3, EMILIN1, KLHDC7A, COL8A2, P2RX5, PDGFRL, RGS22, LUM, IGDCC3, LAMC2, POGLUT3, CCNA2, ACRBP, CENPF, RSPO2, PTX3, MYO18B, GNG8, ACTG2, PDGFRA, CDKN1A, VWC2, ERBB3, CITED1, CPLX1, ITPKB, MAP3K20, COL21A1, DDIT4, ALDH1A1, UTS2, PDGFD, KLHL1, KIF14, IL31RA, CDK1, NDST3, NEFL, GOLT1A, GHRH, MMRN2, ADAMTS1, FREM1, SNCG, CTSZ, HSPA5, BPIFC, SPARC, KCNMB1, TSPAN12, CCNB2, CEBPB, NKX6-2, CRHBP, ANGPTL2, PRSS12, ACTA2, PLD5, CPNE7, TRIM38, BACE2, BEND4, SOCS3, MPPED2, DDR2, DNASE2, ESRRG, CLDN7, COL4A1, GCNT3, PPP1R1C, BTN3A3, LHX8, CALU, EFNA1, PI15, RASL10A, MICA, CACNA2D4, TMEM123, PCK1, COL3A1, GABRE, SPINT1, PRSS35, NUF2, WNT11, TOP2A, CRHR2, RGS5, CD9, LAMB1, KIRREL3, NTNG1, PENK, EYS, BMP6, SERPINH1, MMP2, TMC4, RTL1, ADAMTSL4, CD44, GRM2, PLD1, FSTL1, KIF15, FAM114A1, HCN1, SCN5A, DIO3, PRSS8, VWC2L, OSMR, SERPINE1, MFAP2, NEUROD4, IRF1, FIBCD1, SLC2A10, ABCA13, VWA3B, CFH, COL5A2, TNC, PHGDH, TGFB2, STARD8, ISL1, LURAP1L, OLFM3, DEUP1, ZIC3, CHRNA5, SPATA18, DMRTA1, P2RX3, DNAJA4, PMP22, THBS2, CNTN5, FABP7, CRTAC1, TPX2, PIR, LRP2, GULP1, DACH2, ECM2, MTHFD2, ESM1, F2RL2, HDC, KLF4, ONECUT3, E2F8, C1R, SOD3, CRYBG1, DPYD, MFAP4, PSMB8, IGSF1, RBMS3, ITM2A, LEF1, CREB5, KCNE4, SRPX2, SYT2, RNF125, C4orf50, JAM2, KDELR3, COL19A1, FRMPD4, GDF5, GAB3, ADM, MAMDC2, RAB37, LRRC17, ASB4, LOXL2, MMP14, CDC20, HMGA2, BDKRB2, TMBIM1, LPAR1, HERC5, PPP1R16B, CRABP1, C6, ELN, PMFBP1, NEK2, NTS, FOXG1, RBM20, GAL, TRPS1, SLC5A7, KLHL41, RSPO3, HRK, EXPH5, GPR149, ARHGAP11A, ROR1, MAGED4B, HS3ST5, DACH1, MKI67, C17orf107, TNFRSF12A, RCN1, HFE, KCNJ16, KCNK9, PRR19, FIBIN, TSPAN1, GFAP, CTSV, KIF2C, CNN1, FST, GDA, GPX8, EGFL6, CALCR, CALCB, NIBAN1, TTC6, SLC18A3, ARHGAP22, HEPH, SLC18A2, OXTR, CHRM3, FGF13, BTC, CHAT, SLC37A2, PDGFRB, ZDHHC23, KLHL13, LAMA4, MRC2, CNMD, GOLIM4, SNTG1, CSPG4, GABRB2, CCNB1, LZTS1, KCNJ8, AARD, ISM2, BUB1, GDE1, ALPK1, PLS3, COL1A1, SESN2, CHRFAM7A, NFATC4, JUN, PLA2R1, FBN2, SLC10A4, HAP1, CRH, FAR2, PGM5, SEMA3D, COL6A3, MYOF

Column: mmc2.xlsx-All_controls_vs_patients-GeneID; mmc2.xlsx-All_controls_vs_patients-GeneID_1
Genes (390): SHISA8, KCP, CNMD, SIM2, TNFSF9, PPP1R14A, FGF8, TFAP2A, SPSB3, GRHL2, EMILIN2, EPHA6, ARC, IFIH1, LRRC61, ABCC3, PMM2, IGFN1, IRX6, ZNF600, DRC11, AMBN, AMN, CIMIP2B, NR2C2, CACNG6, COL17A1, POMK, TMPRSS13, IFI44L, HSPA2, LYPD6B, STPG2, ERCC8, SLFN13, HTR1A, LCP1, DAPL1, STOM, MXRA5, LRRC71, TPH1, CNTNAP5, ITIH2, IGFALS, KATNAL2, CYP11A1, NTRK1, SLC18A3, NID2, CFAP52, GALR2, FPGT-TNNI3K, DNASE1L2, LGALS4, PLCZ1, PTCHD4, TFAP2C, HACD4, NPAS4, UNCX, NKAIN3, NPC1L1, POTEI, ADAMTS18, INSRR, COL15A1, DHRS3, KCNJ4, MTTP, AANAT, ENPEP, MIXL1, LIN28A, SPEF1, SLC35F2, C3orf52, FOXJ1, LPAR5, SKP1, NOTCH2NLC, NKX2-4, PKP2, PCDHGA1, VWDE, TDO2, H4C5, CYP21A2, PLAAT5, SDR42E1, CTHRC1, SPMIP6, INHBA, CFAP77, ATXN7, ITPKA, PTPRC, IFNAR2, LRRC10B, CEACAM5, ODAD1, LOC122539214, DSP, CIMAP1B, ANO3, CCN2, GDF6, SGK3, FCGBP, PRRG4, ISG15, ZMYND10, AP5M1, DPEP1, PTH2R, MX2, MYLK2, OTOG, ACCS, CEACAM6, GPR139, TMEM160, RAD54B, TSPAN1, RNF31, SPINT1, ACOXL, VEGFD, MALRD1, BBC3, MS4A8, CLCNKA, CEP57L1, IRS4, FAM216B, JUNB, C1orf74, MX1, CDC42, TTR, SFRP2, P2RX3, CCBE1, TRPM8, SVEP1, CRX, C1QL4, HSPA6, INHA, S100A6, PARVG, TRARG1, CAPS, ERICH2, CGA, PLAU, TMEFF1, TRIM6, GAN, ACTC1, LFNG, ESPN, CFAP107, STON2, ZNF385B, PRKAG1, CHRNE, IRX1, PTH2, RAX, STS, ANGPTL4, PTGES, PROKR2, H3-5, SPDEF, ANGPT4, ITGA8, CTSV, GPRIN2, SLC15A1, LUM, SP100, GDA, CFAP99, MYG1, SLC7A2, TMPRSS2, PSEN2, MUC15, AGR2, GNRHR, EGR1, PRR15, KRT19, WDR38, SLC26A1, TFF1, SCGB2B2, KCNH5, QRFP, CXCL12, PRL, BUB1, GALP, MYO1G, DIMT1, MR1, LRRIQ3, TAX1BP3, NHLRC4, NWD1, ENG, H2BC8, SLC27A6, DDX60, KRT17, CKMT2, ANXA2R, SLCO2A1, NT5C1A, IFI44, CTSS, SPP1, LOC400499, EPAS1, FOSB, ERVH48-1, SNAI2, PDXP, TEKT1, GALNT6, DNAJC15, RARRES1, ERAS, S100P, FLT1, IFI6, MBNL3, CFC1B, CAPSL, PRSS33, IL1R1, CARD9, SLC2A3, EPN3, RERGL, C2CD4A, PCK1, TBC1D1, ALDH1A3, TMEM121, SACK1D, EGR2, CES1, MOCOS, MORN5, GLB1L3, PKHD1L1, SERPINA1, NRK, ANKRD63, TMEM71, HSPB7, SERPINF2, EDNRB, FEZF2, NLGN4Y, C7orf57, C3, BCAS4, IFI27, SULT1A1, HTR3A, GALNT3, TRPM2, CCDC134, SLC2A14, GATA3, CTSZ, PPP1R3C, RRAD, ERVW-1, KREMEN2, COQ8A, ANKRD29, IFIT1, NPW, KRT7, NICOL1, FRRS1, CP, VAMP8, IFIT2, TACO1, WDR72, HPD, H1-4, DYNLRB1, PFDN5, CCL25, CTXN1, PDE11A, LKAAEAR1, POU3F3, GTF2IRD2, PRND, TNFAIP8, ENPP6, RAB41, TMEM154, SLC26A9, DUOX2, FAM181A, BHLHA15, METRN, SLC6A4, IL17REL, HNF4G, CITED4, CCDC60, MAP3K19, FERMT1, ATOH8, PLBD1, FGF7, CDHR5, IGFBP7, MEPCE, UPK2, ACSL5, KNL1, POU3F1, KLF9, ZNF449, ZC3HAV1L, ADAMTS20, NPBWR2, TP73, RXFP1, ACKR2, PRR7, KRABD2, MME, ZNF883, ZNF892, C19orf81, ICAM5, CSF1R, DSC2, COBLL1, HCRT, H2BC18, CD300A, CRH, MUC5AC, EN2, KIAA0040, CFLAR, OPN4, TMBIM1, A2M, CMYA5, MID2, PAQR9, SP6, PRKCH, KCNA3, MMP28, PCDHGA6, HAS2, RSAD2, IGFBP6, ADAMTSL4, HAPLN1, PRPF18, ZNF90, C7orf25, IRF4, SLC44A4, KIF19, EGR4, CLIC6, GPHB5, MASP2, EXPH5, LGR5, CORT, F2RL2, FAM89A
